Paper: PMC3694871 (part 1 of 2)
Gene lists read by software from the paper's tables and supplementary files (Rummagene). Names were converted to human gene symbols, whatever the organism studied; row order is not kept.

Column: pone.0067980.s007.xls-druggable_cnvs_1984-X_Gene
Caption: reduced the set to 5421 CN changes in 1752 druggable genes (Figure 3a–c and **Table S6**)  (XLS)  Click here for additional data file
Genes (1950): A2M A2ML1 AAK1 ABHD10 ABL1 ABL2 ACE ACKR1 ACKR3 ACKR5 ACP1 ACVR1 ACVR1B ACVR1C ACVR2A ACVR2B ACVRL1 ACY1 ADAM10 ADAM11 ADAM12 ADAM15 ADAM17 ADAM18 ADAM19 ADAM2 ADAM20 ADAM21 ADAM22 ADAM28 ADAM29 ADAM30 ADAM32 ADAM33 ADAM7 ADAM8 ADAM9 ADAMDEC1 ADAMTS1 ADAMTS10 ADAMTS12 ADAMTS13 ADAMTS14 ADAMTS15 ADAMTS16 ADAMTS17 ADAMTS18 ADAMTS19 ADAMTS2 ADAMTS20 ADAMTS3 ADAMTS4 ADAMTS5 ADAMTS6 ADAMTS7 ADAMTS8 ADAMTS9 ADCK1 ADCK2 ADCK5 ADCYAP1R1 ADGRA1 ADGRA2 ADGRA3 ADGRB1 ADGRB2 ADGRB3 ADGRD1 ADGRD2 ADGRE1 ADGRE2 ADGRE3 ADGRF1 ADGRF3 ADGRF4 ADGRF5 ADGRG1 ADGRG3 ADGRG5 ADGRG6 ADGRG7 ADGRL1 ADGRL2 ADGRL3 ADGRL4 ADGRV1 ADORA1 ADORA2A ADORA2B ADORA3 ADRA1A ADRA1B ADRA1D ADRA2A ADRA2B ADRA2C ADRB1 ADRB2 ADRB3 AEBP1 AFG3L2 AGBL1 AGBL2 AGBL3 AGBL4 AGBL5 AGT AGTPBP1 AGTR1 AKT1 AKT2 AKT3 ALK ALPK1 ALPK2 ALPK3 AMBP AMHR2 AMZ1 AMZ2 ANKK1 ANPEP APEH APH1B APLNR APLP2 APP APPL2 ASPRV1 ASTL ATG4C ATG4D ATM ATP23 ATR ATXN3 AURKA AURKB AURKC AVP AVPR1A AVPR1B AXL AZU1 BACE1 BACE2 BAP1 BCKDK BCR BDKRB1 BDKRB2 BIRC5 BIRC6 BIRC7 BLK BLMH BMP1 BMP2K BMPR1A BMPR1B BMPR2 BRAF BRD2 BRD3 BRD4 BRDT BRSK1 BRSK2 BUB1 BUB1B C1R C1RL C1S C2 C3 C3AR1 C5 C5AR1 C5AR2 CALCR CALCRL CAMK1 CAMK1D CAMK1G CAMK2A CAMK2B CAMK2D CAMK2G CAMK4 CAMKK1 CAMKK2 CAMKV CAPN1 CAPN10 CAPN11 CAPN12 CAPN13 CAPN14 CAPN15 CAPN2 CAPN3 CAPN5 CAPN7 CAPN8 CAPN9 CARD16 CARD18 CARD8 CASP1 CASP10 CASP12 CASP14 CASP2 CASP3 CASP4 CASP5 CASP6 CASP7 CASP8 CASP9 CASR CAST CCKAR CCKBR CCR1 CCR10 CCR3 CCR4 CCR6 CCR7 CCR8 CCR9 CD109 CD27 CDC14A CDC14B CDC25A CDC25B CDC25C CDC42BPA CDC42BPB CDC42BPG CDK1 CDK10 CDK12 CDK13 CDK14 CDK15 CDK17 CDK18 CDK19 CDK2 CDK20 CDK3 CDK4 CDK6 CDK7 CDK8 CDK9 CDKL1 CDKL2 CDKL3 CDKL4 CDKN3 CELA1 CELA2A CELA2B CELA3A CELA3B CELSR1 CELSR2 CELSR3 CFB CFD CFI CHEK1 CHEK2 CHRM1 CHRM2 CHRM3 CHRM4 CHRM5 CHUK CILK1 CIT CLK1 CLK2 CLK3 CLK4 CLPP CMA1 CMKLR1 CMKLR2 CNDP1 CNDP2 CNR1 CNR2 COL28A1 COL6A3 COL7A1 COPS5 COQ8B CORIN CPA1 CPA2 CPA3 CPA4 CPA5 CPA6 CPAMD8 CPB1 CPB2 CPD CPE CPM CPN1 CPN2 CPVL CPXM1 CPXM2 CPZ CRHR1 CRHR2 CRIM1 CSF1R CSK CSNK1A1 CSNK1A1L CSNK1D CSNK1E CSNK1G1 CSNK1G2 CSNK1G3 CSNK2A1 CSNK2A2 CST1 CST11 CST2 CST3 CST4 CST5 CST6 CST7 CST8 CST9 CST9L CSTA CSTB CSTL1 CTRB1 CTRB2 CTRC CTRL CTSA CTSB CTSC CTSD CTSE CTSF CTSG CTSH CTSK CTSL CTSO CTSS CTSV CTSW CTSZ CX3CR1 CXCR1 CXCR2 CXCR4 CXCR5 CXCR6 CYLD CYSLTR2 DAPK1 DAPK2 DAPK3 DCD DCLK1 DCLK2 DCLK3 DDR1 DDR2 DHH DMPK DNPEP DPEP1 DPEP2 DPEP3 DPP10 DPP3 DPP4 DPP6 DPP7 DPP8 DPP9 DRD1 DRD2 DRD3 DRD4 DRD5 DSTYK DUSP1 DUSP10 DUSP11 DUSP12 DUSP14 DUSP15 DUSP16 DUSP18 DUSP19 DUSP2 DUSP23 DUSP26 DUSP29 DUSP3 DUSP4 DUSP5 DUSP6 DUSP7 DUSP8 DYRK1A DYRK1B DYRK2 DYRK3 DYRK4 ECE1 ECE2 ECEL1 EDNRA EDNRB EEF2K EGFR EIF2AK1 EIF2AK3 EIF2AK4 EIF3F ELANE ENDOU ENPEP EPHA1 EPHA10 EPHA2 EPHA3 EPHA4 EPHA5 EPHA6 EPHA7 EPHA8 EPHB1 EPHB2 EPHB3 EPHB4 EPHB6 EPM2A EPPIN ERAP1 ERAP2 ERBB2 ERBB3 ERBB4 ERMP1 ERN1 ERN2 ESPL1 ESR1 ESR2 ESRRA ESRRB ESRRG F10 F11 F12 F2 F2R F2RL1 F2RL2 F2RL3 F7 FAP FER FES FETUB FFAR1 FFAR2 FFAR3 FGFR1 FGFR2 FGFR3 FGFR4 FGR FLT1 FLT3 FLT4 FOLH1 FPR1 FPR2 FPR3 FRK FSHR FURIN FYN FZD1 FZD10 FZD2 FZD3 FZD4 FZD5 FZD6 FZD7 FZD8 FZD9 GABBR1 GABBR2 GAK GALR1 GALR2 GALR3 GGH GGT1 GGT5 GGT6 GGT7 GGTLC1 GGTLC2 GHRHR GHSR GIPR GLP1R GLP2R GNRHR GPBAR1 GPER1 GPR12 GPR132 GPR135 GPR139 GPR141 GPR142 GPR146 GPR148 GPR149 GPR15 GPR150 GPR151 GPR152 GPR153 GPR156 GPR157 GPR158 GPR160 GPR161 GPR162 GPR17 GPR171 GPR176 GPR179 GPR18 GPR183 GPR19 GPR20 GPR21 GPR22 GPR25 GPR26 GPR27 GPR3 GPR31 GPR32 GPR35 GPR37 GPR37L1 GPR39 GPR4 GPR45 GPR52 GPR55 GPR6 GPR61 GPR62 GPR63 GPR65 GPR68 GPR78 GPR83 GPR84 GPR85 GPR87 GPR88 GPRC5A GPRC5B GPRC5C GPRC5D GPRC6A GPX1 GRK1 GRK2 GRK3 GRK4 GRK5 GRK6 GRK7 GRM1 GRM2 GRM3 GRM4 GRM5 GRM6 GRM7 GRM8 GSK3A GSK3B GZMA GZMB GZMH GZMK GZMM HABP2 HASPIN HCK HCRTR1 HCRTR2 HGF HGFAC HIPK1 HIPK2 HIPK3 HIPK4 HM13 HMSD HNF4A HNF4G HP HPN HPR HRG HRH1 HRH2 HRH3 HRH4 HSPA5 HSPB8 HTR1A HTR1B HTR1D HTR1E HTR1F HTR2A HTR2B HTR4 HTR5A HTR6 HTR7 HTRA1 HTRA2 HTRA3 HTRA4 HUNK IDE IGF1R IHH IKBKB IKBKE ILK IMMP1L IMMP2L INSR INSRR IRAK2 IRAK3 IRAK4 ITIH1 ITIH2 ITIH3 ITIH4 ITIH5 ITK JAK1 JAK2 JAK3 JOSD1 JOSD2 KALRN KDR KEL KISS1R KIT KLK1 KLK10 KLK11 KLK12 KLK13 KLK14 KLK15 KLK2 KLK3 KLK4 KLK5 KLK6 KLK7 KLK8 KLK9 KLKB1 KNG1 KSR1 KSR2 KY LAP3 LATS1 LATS2 LCK LCN1 LGMN LGR4 LGR5 LGR6 LHCGR LIMK1 LIMK2 LMLN LMTK1 LMTK2 LMTK3 LNPEP LONP1 LONP2 LPA LPAR1 LPAR2 LPAR3 LPAR5 LPAR6 LRRK1 LRRK2 LTA4H LTB4R LTB4R2 LTF LTK LVRN LXN LYN MAK MALT1 MAP2K1 MAP2K2 MAP2K3 MAP2K4 MAP2K5 MAP2K6 MAP2K7 MAP3K1 MAP3K10 MAP3K11 MAP3K12 MAP3K13 MAP3K14 MAP3K19 MAP3K2 MAP3K20 MAP3K3 MAP3K4 MAP3K5 MAP3K6 MAP3K7 MAP3K8 MAP3K9 MAP4K1 MAP4K2 MAP4K3 MAP4K4 MAP4K5 MAPK1 MAPK10 MAPK13 MAPK14 MAPK15 MAPK3 MAPK4 MAPK6 MAPK7 MAPK8 MAPK9 MAPKAPK2 MAPKAPK3 MAPKAPK5 MARK1 MARK2 MARK3 MARK4 MAS1 MAS1L MASP1 MASP2 MAST1 MAST2 MAST3 MAST4 MASTL MATK MBTPS1 MC1R MC2R MC3R MC4R MC5R MCHR1 MCHR2 MELK MEP1A MEP1B MERTK MEST MET METAP1 METAP2 MINK1 MIP MIPEP MKNK1 MKNK2 MLKL MLNR MME MMEL1 MMP1 MMP10 MMP11 MMP12 MMP13 MMP14 MMP15 MMP16 MMP17 MMP19 MMP2 MMP20 MMP21 MMP24 MMP25 MMP26 MMP27 MMP28 MMP3 MMP7 MMP8 MMP9 MOS MPND MRGPRD MRGPRE MRGPRF MRGPRG MRGPRX1 MRGPRX2 MRGPRX3 MRGPRX4 MST1 MST1R MT3 MTMR10 MTMR11 MTMR12 MTMR14 MTMR2 MTMR3 MTMR4 MTMR6 MTMR7 MTMR9 MTNR1A MTNR1B MTOR MUSK MYLK MYLK2 MYLK3 MYLK4 MYO3A MYO3B MYSM1 NAALAD2 NAALADL1 NAALADL2 NAPSA NEK1 NEK10 NEK11 NEK2 NEK3 NEK4 NEK5 NEK6 NEK7 NEK8 NEK9 NLK NLN NMBR NMUR1 NMUR2 NPBWR1 NPBWR2 NPEPL1 NPEPPS NPFFR1 NPFFR2 NPSR1 NPY1R NPY2R NPY5R NR0B2 NR1D1 NR1D2 NR1H2 NR1H3 NR1H4 NR1I2 NR1I3 NR2C1 NR2C2 NR2E1 NR2E3 NR2F1 NR2F2 NR2F6 NR3C1 NR3C2 NR4A1 NR4A2 NR4A3 NR5A1 NR5A2 NR6A1 NRBP1 NRBP2 NRDC NTRK1 NTRK2 NTRK3 NTSR1 NTSR2 NUAK1 NUAK2 OBSCN OMA1 OPN1SW OPN3 OPN4 OPN5 OPRD1 OPRK1 OPRL1 OPRM1 OPRPN OR10A2 OR10A3 OR10A4 OR10A5 OR10A6 OR10A7 OR10AD1 OR10AG1 OR10C1 OR10G2 OR10G3 OR10G4 OR10G7 OR10G8 OR10G9 OR10H1 OR10H2 OR10H3 OR10H4 OR10H5 OR10J1 OR10J5 OR10K1 OR10K2 OR10P1 OR10Q1 OR10R2 OR10S1 OR10T2 OR10V1 OR10W1 OR10X1 OR10Z1 OR11A1 OR11G2 OR11H4 OR11H6 OR11L1 OR12D2 OR12D3 OR13A1 OR13C2 OR13C3 OR13C4 OR13C5 OR13C8 OR13C9 OR13D1 OR13F1 OR13G1 OR13J1 OR14A16 OR14C36 OR14I1 OR14J1 OR1A1 OR1A2 OR1B1 OR1C1 OR1D2 OR1D4 OR1D5 OR1E1 OR1E2 OR1F1 OR1G1 OR1I1 OR1J1 OR1J2 OR1J4 OR1K1 OR1L1 OR1L3 OR1L4 OR1L6 OR1L8 OR1M1 OR1N1 OR1N2 OR1Q1 OR1S1 OR1S2 OR2A12 OR2A14 OR2A2 OR2A25 OR2A4 OR2A5 OR2AE1 OR2AG1 OR2AG2 OR2AK2 OR2AT4 OR2B11 OR2B2 OR2B3 OR2B6 OR2C1 OR2C3 OR2D2 OR2D3 OR2F1 OR2F2 OR2G2 OR2G3 OR2G6 OR2H1 OR2H2 OR2J2 OR2J3 OR2K2 OR2L13 OR2L2 OR2L3 OR2L8 OR2M2 OR2M3 OR2M4 OR2M5 OR2M7 OR2S2 OR2T1 OR2T10 OR2T11 OR2T12 OR2T2 OR2T27 OR2T3 OR2T33 OR2T35 OR2T4 OR2T6 OR2T8 OR2V2 OR2W1 OR2W3 OR2Y1 OR2Z1 OR3A1 OR3A2 OR3A3 OR4A15 OR4A16 OR4A47 OR4A5 OR4B1 OR4C11 OR4C12 OR4C13 OR4C15 OR4C16 OR4C46 OR4C6 OR4D1 OR4D10 OR4D11 OR4D2 OR4D5 OR4D6 OR4D9 OR4E2 OR4F15 OR4F6 OR4K1 OR4K13 OR4K14 OR4K15 OR4K17 OR4K2 OR4K5 OR4L1 OR4M1 OR4M2 OR4N2 OR4N4 OR4N5 OR4P4 OR4Q3 OR4S2 OR4X1 OR4X2 OR51A2 OR51A4 OR51A7 OR51B2 OR51B4 OR51B5 OR51B6 OR51D1 OR51E1 OR51E2 OR51F1 OR51F2 OR51G1 OR51G2 OR51I1 OR51I2 OR51L1 OR51M1 OR51Q1 OR51S1 OR51T1 OR51V1 OR52A1 OR52A5 OR52B2 OR52B6 OR52D1 OR52E2 OR52E4 OR52E6 OR52E8 OR52H1 OR52I1 OR52I2 OR52J3 OR52K1 OR52K2 OR52L1 OR52M1 OR52N1 OR52N2 OR52N4 OR52N5 OR52R1 OR52W1 OR56A1 OR56A3 OR56A4 OR56A5 OR56B1 OR56B4 OR5A1 OR5A2 OR5AC2 OR5AK2 OR5AN1 OR5AP2 OR5AR1 OR5AS1 OR5AU1 OR5B12 OR5B17 OR5B2 OR5B21 OR5B3 OR5C1 OR5D13 OR5D14 OR5D16 OR5D18 OR5F1 OR5H1 OR5H14 OR5H15 OR5H2 OR5H6 OR5I1 OR5J2 OR5K1 OR5K2 OR5K3 OR5K4 OR5L1 OR5L2 OR5M1 OR5M10 OR5M11 OR5M3 OR5M8 OR5M9 OR5P2 OR5P3 OR5T1 OR5T2 OR5T3 OR5V1 OR5W2 OR6A2 OR6B1 OR6B2 OR6B3 OR6C1 OR6C2 OR6C3 OR6C4 OR6C6 OR6C65 OR6C68 OR6C70 OR6C74 OR6C75 OR6C76 OR6F1 OR6K2 OR6K3 OR6K6 OR6M1 OR6N1 OR6N2 OR6P1 OR6Q1 OR6S1 OR6T1 OR6V1 OR6X1 OR6Y1 OR7A10 OR7A17 OR7A5 OR7C1 OR7C2 OR7D2 OR7D4 OR7E24 OR7G1 OR7G2 OR7G3 OR8A1 OR8B12 OR8B2 OR8B3 OR8B4 OR8B8 OR8D1 OR8D2 OR8D4 OR8G1 OR8G5 OR8H1 OR8H2 OR8H3 OR8I2 OR8J1 OR8J3 OR8K1 OR8K3 OR8K5 OR8S1 OR8U1 OR8U3 OR8U8 OR9A2 OR9A4 OR9G1 OR9G4 OR9G9 OR9I1 OR9K2 OR9Q1 OR9Q2 OSGEP OSGEPL1 OSR1 OTUB1 OTUB2 OTUD7A OTUD7B OVCH1 OVCH2 OXER1 OXGR1 OXSR1 OXTR P2RY1 P2RY11 P2RY12 P2RY13 P2RY14 P2RY2 P2RY6 PAK1 PAK2 PAK4 PAK5 PAK6 PAMR1 PAN2 PAPLN PAPPA PAPPA2 PARK7 PARL PASK PBK PCSK1 PCSK2 PCSK4 PCSK5 PCSK6 PCSK7 PCSK9 PDGFRA PDGFRB PDIK1L PDK1 PDK2 PDK4 PDPK1 PEBP1 PEPD PGA3 PGA4 PGA5 PGC PGPEP1 PGPEP1L PGR PHKG1 PHKG2 PI15 PI16 PI3 PIGK PIK3C2A PIK3C2B PIK3C2G PIK3C3 PIK3CA PIK3CB PIK3CD PIK3CG PIK3R1 PIK3R2 PIK3R3 PIK3R4 PIK3R5 PIK3R6 PIM1 PIM3 PINK1 PITRM1 PKDCC PKMYT1 PKN1 PKN2 PKN3 PLAT PLAU PLG PLK1 PLK2 PLK3 PLK4 PM20D1 PM20D2 PMPCA PMPCB POMK PPARA PPARD PPARG PRAG1 PRCP PREP PREPL PRKAA1 PRKAA2 PRKACA PRKACB PRKACG PRKCA PRKCB PRKCD PRKCE PRKCG PRKCH PRKCI PRKCQ PRKCZ PRKD1 PRKD2 PRKD3 PRKDC PRKG1 PRKG2 PRLHR PROC PROKR1 PROKR2 PROZ PRP4K PRSS1 PRSS12 PRSS16 PRSS2 PRSS21 PRSS22 PRSS23 PRSS27 PRSS3 PRSS33 PRSS35 PRSS36 PRSS37 PRSS38 PRSS41 PRSS48 PRSS50 PRSS53 PRSS54 PRSS55 PRSS8 PRTN3 PSEN1 PSEN2 PSKH1 PSKH2 PSMA1 PSMA2 PSMA3 PSMA4 PSMA5 PSMA6 PSMA7 PSMA8 PSMB1 PSMB10 PSMB11 PSMB2 PSMB3 PSMB4 PSMB5 PSMB6 PSMB7 PSMB8 PSMB9 PSMC1 PSMC2 PSMC5 PSMD14 PSMD7 PSMF1 PTAFR PTEN PTGDR PTGER1 PTGER2 PTGER3 PTGER4 PTGFR PTGIR PTH1R PTH2R PTK2 PTK2B PTK6 PTK7 PTP4A1 PTP4A2 PTP4A3 PTPDC1 PTPN1 PTPN11 PTPN12 PTPN13 PTPN14 PTPN2 PTPN21 PTPN22 PTPN23 PTPN3 PTPN4 PTPN5 PTPN6 PTPN7 PTPN9 PTPRA PTPRB PTPRC PTPRD PTPRE PTPRF PTPRG PTPRH PTPRJ PTPRK PTPRM PTPRN PTPRN2 PTPRO PTPRQ PTPRR PTPRS PTPRT PTPRU PTPRZ1 PXK PZP QPCT QRFPR R3HDML RAF1 RARA RARB RARG RCE1 RECK RELN REN RET RGR RHBDD1 RHBDL1 RHBDL2 RHBDL3 RHO RIOK1 RIOK2 RIOK3 RIPK1 RIPK2 RIPK3 RIPK4 RNASEL RNGTT RNPEP RNPEPL1 ROCK1 ROCK2 ROR1 ROR2 RORA RORB RORC ROS1 RPS6KA1 RPS6KA2 RPS6KA4 RPS6KA5 RPS6KB1 RPS6KB2 RPS6KC1 RPS6KL1 RRH RSKR RXFP1 RXFP2 RXFP3 RXFP4 RXRA RXRB RXRG RYK S1PR2 S1PR3 S1PR4 S1PR5 SBF1 SBF2 SBK1 SBK2 SCPEP1 SCRN1 SCRN2 SCRN3 SCTR SCYL1 SCYL2 SCYL3 SEC11A SEC11C SENP1 SENP2 SENP3 SENP5 SENP6 SENP7 SENP8 SERPINA1 SERPINA10 SERPINA11 SERPINA12 SERPINA3 SERPINA4 SERPINA5 SERPINA6 SERPINA9 SERPINB1 SERPINB10 SERPINB11 SERPINB12 SERPINB13 SERPINB2 SERPINB3 SERPINB4 SERPINB5 SERPINB6 SERPINB7 SERPINB8 SERPINB9 SERPINC1 SERPIND1 SERPINE1 SERPINE3 SERPINF1 SERPINF2 SERPING1 SERPINH1 SERPINI1 SERPINI2 SGK1 SGK2 SGK3 SHH SIK1 SIK2 SIK3 SLK SLPI SMG1 SMO SNRK SPCS1 SPCS2 SPCS3 SPEG SPG7 SPINK1 SPINK13 SPINK14 SPINK2 SPINK4 SPINK5 SPINK6 SPINK7 SPINK8 SPINK9 SPINT1 SPINT2 SPINT3 SPINT4 SPOCK1 SPOCK2 SPOCK3 SPPL2A SPPL2B SPPL3 SRC SRMS SRPK1 SRPK2 SSH1 SSH2 SSH3 SSTR1 SSTR2 SSTR3 SSTR4 SSTR5 ST14 STAMBP STAMBPL1 STK10 STK11 STK16 STK17A STK17B STK24 STK25 STK3 STK31 STK32A STK32B STK32C STK33 STK35 STK36 STK38 STK38L STK39 STK4 STK40 STRADA STRADB STYK1 STYX STYXL1 SUCNR1 SYK TAAR1 TAAR2 TAAR5 TAAR6 TAAR8 TAAR9 TACR1 TACR2 TACR3 TAF1L TAOK1 TAOK2 TAOK3 TAS1R1 TAS1R2 TAS2R1 TAS2R10 TAS2R13 TAS2R14 TAS2R16 TAS2R19 TAS2R20 TAS2R3 TAS2R30 TAS2R31 TAS2R38 TAS2R39 TAS2R4 TAS2R40 TAS2R41 TAS2R42 TAS2R43 TAS2R46 TAS2R5 TAS2R50 TAS2R60 TAS2R7 TAS2R8 TAS2R9 TASP1 TBCK TBK1 TBXA2R TEC TEK TESK1 TESK2 TEX14 TFPI TFPI2 TFRC TGFBR1 TGFBR2 THOP1 THRA THRB TIE1 TIMP2 TIMP3 TIMP4 TINAG TINAGL1 TLK1 TLK2 TLL1 TLL2 TMPRSS11D TMPRSS12 TMPRSS13 TMPRSS15 TMPRSS2 TMPRSS3 TMPRSS4 TMPRSS5 TMPRSS6 TMPRSS7 TMPRSS9 TNFAIP3 TNFAIP8 TNIK TNK1 TNK2 TNNI3K TNS1 TNS2 TNS3 TNS4 TP53RK TPP1 TPP2 TPSAB1 TPSB2 TPSD1 TPSG1 TPTE2 TRHDE TRHR TRIAP1 TRIB1 TRIB2 TRIB3 TRIO TRPM6 TRPM7 TRRAP TSHR TSSK1B TSSK2 TSSK3 TSSK4 TSSK6 TTBK1 TTBK2 TTK TTN TXK TYK2 TYRO3 TYSND1 UCHL1 UCHL3 UCHL5 UFSP1 UFSP2 UHMK1 ULK1 ULK2 ULK3 ULK4 UMODL1 USP1 USP10 USP12 USP13 USP14 USP15 USP16 USP17L2 USP18 USP19 USP2 USP20 USP21 USP22 USP25 USP28 USP29 USP3 USP30 USP31 USP32 USP33 USP34 USP35 USP36 USP37 USP38 USP39 USP4 USP40 USP42 USP43 USP44 USP45 USP46 USP47 USP48 USP49 USP5 USP50 USP53 USP54 USP6 USP7 USP8 UTS2R VCPIP1 VDR VIPR1 VIPR2 VN1R1 VN1R2 VN1R4 VN1R5 VRK1 VRK2 VRK3 WEE1 WFDC1 WFDC10A WFDC10B WFDC11 WFDC12 WFDC13 WFDC2 WFDC3 WFDC5 WFDC6 WFDC8 WFDC9 WFIKKN1 WFIKKN2 WNK1 WNK2 WNK4 XCR1 XPNPEP1 XPNPEP3 YES1 YME1L1 YOD1 ZMPSTE24 ZRANB1

Column: pone.0067980.s005.xls-PharmGKB-_gene_summary-Search_Term; pone.0067980.s005.xls-PharmaGKB_-_drug_summary-Search_Term; pone.0067980.s005.xls-PharmaGKB_-_drug_summary-Gene_Symbol
Caption: Knowledgebase. dGene identified more genes than PharmGKB from this breast cancer dataset (Figure S1, **Table S4**)  (XLS)  Click here for additional data file
Genes (11): APOB BRAF CDKN1B ERCC2 ERCC5 LRP2 PIK3CA RUNX1 RYR2 SCN1A TP53

Column: pone.0067980.s003.xls-brc_77_maf-Hugo_Symbol; pone.0067980.s003.xls-brc_77_maf-gene_name
Caption: 2d. The input file and the dGene output file from this analysis are provided (**Tables S2**)  (XLS)  Click here for additional data file
Genes (2008): A1CF AADAC AADACL2 AADACL3 AARS1 ABCA4 ABCB1 ABCB5 ABCC1 ABCC11 ABCC2 ABCC9 ABCG8 ACADL ACAN ACCS ACER3 ACOT12 ACOXL ACP4 ACSF3 ACSM1 ACSM2A ACSM3 ACSM6 ACSS3 ACTG2 ACTL6A ACTRT2 ADAM2 ADAM21 ADAM9 ADAMTS13 ADAMTS20 ADAMTS9 ADAMTSL4 ADARB1 ADGRD1 ADGRF4 ADGRG1 ADGRG2 ADGRG4 ADGRG6 ADIPOR2 ADNP ADNP2 AFF1 AFF2 AFF3 AFF4 AGBL1 AGBL5 AGT AGTR2 AHNAK AHNAK2 AIF1 AK1 AKAP11 AKAP13 AKAP14 AKAP8L AKAP9 AKT1 AKT2 ALAS2 ALDH1A1 ALKAL2 ALMS1 ALOXE3 ALPK2 ALPK3 ALX4 AMBN AMIGO1 AMIGO2 AMOT ANAPC7 ANGEL1 ANK2 ANKMY2 ANKRD11 ANKRD17 ANKRD26 ANKRD30A ANKRD50 ANKS1B ANLN ANO2 AOPEP AP3B1 APAF1 APBA2 APC APOB APOL3 APOOL AR ARAP2 ARFGEF2 ARHGAP10 ARHGAP33 ARHGAP5 ARHGAP6 ARHGAP9 ARHGEF10 ARHGEF19 ARHGEF33 ARHGEF9 ARID1A ARID2 ARID3B ARMC9 ARMH1 ARMH4 ARPP21 ARRDC5 ARSD ART1 AS3MT ASB10 ASB7 ASIC5 ASPM ASTN1 ATAD2B ATAD5 ATP10A ATP11C ATP12A ATP13A3 ATP1A2 ATP2B1 ATP2B3 ATP4A ATP5F1C ATP6V0B ATP6V1C2 ATP8A2 ATP8B4 ATP9A ATR ATXN7L2 AUTS2 AXIN1 B3GNT5 B4GALT1 B4GALT4 BAP1 BARD1 BAZ1B BCAM BCAS3 BCL2L15 BCOR BDNF BDP1 BEND3 BEND6 BHMT2 BIRC6 BLTP1 BLTP2 BLTP3B BMI1 BMP2K BNIP1 BNIP3L BNIPL BPIFB1 BPIFC BPTF BRAF BRCA1 BRCA2 BRCC3 BRD2 BRINP2 BRWD1 BRWD3 BTN3A1 BTNL9 BUB3 BZW2 C1orf116 C20orf141 C22orf23 C3 C4orf17 C4orf46 C9orf43 CA4 CABS1 CACNA1B CACNA1D CACNA1E CACNA1F CACNA1H CACNA1I CADM2 CADPS2 CAMK2A CAMTA2 CAPN11 CAPN6 CAPN7 CAPNS1 CAPRIN1 CAPS CAPZA2 CARD10 CARD6 CASK CASP1 CASP2 CASP7 CASR CATSPERG CATSPERT CBFB CBL CBLL2 CBX5 CCAR1 CCDC112 CCDC138 CCDC141 CCDC18 CCDC33 CCDC40 CCDC50 CCDC60 CCDC69 CCDC71 CCDC82 CCDC83 CCDC88A CCDC93 CCHCR1 CCNDBP1 CCNE2 CCNT2 CCP110 CD163L1 CD1E CD207 CD2BP2 CD4 CDAN1 CDC25B CDC40 CDC42EP3 CDC50A CDC7 CDCA8 CDH1 CDH10 CDH12 CDH18 CDH23 CDH5 CDH6 CDHR2 CDK12 CDK14 CDK3 CDKN1B CECR2 CEL CELF1 CELSR3 CEMIP CEMIP2 CENPC CENPF CEP104 CEP120 CEP164 CEP170B CEP295 CEP350 CEP85L CEP97 CES1 CFAP157 CFAP44 CFAP54 CFAP91 CFH CFHR5 CFP CGA CGB7 CHAC2 CHCHD4 CHD2 CHD4 CHD7 CHI3L1 CHKB CHODL CHPF CHRM2 CHRM3 CHRNA9 CHST2 CIAO1 CIART CIDEB CIMAP1B CIMIP2B CLCN3 CLEC4F CLEC7A CLOCK CMYA5 CNGA2 CNGA3 CNGA4 CNOT12 CNOT6 CNOT8 CNST CNTN2 CNTN3 CNTNAP1 CNTNAP5 COBL COL11A2 COL12A1 COL18A1 COL19A1 COL22A1 COL28A1 COL2A1 COL3A1 COL4A2 COL4A4 COL5A1 COL5A3 COL6A3 COL6A6 COL7A1 COL9A1 COL9A3 COLEC11 COMMD6 COPB2 COPS5 COQ2 COQ6 COQ8B CORO1C COX11 CPA4 CPA5 CPAMD8 CPAP CPD CPLANE1 CPNE6 CPSF3 CPVL CR1 CRACDL CRAMP1 CRB1 CREB3L4 CREB5 CRISPLD1 CRNKL1 CRTAC1 CRTC2 CRY1 CRYBB1 CRYBG2 CRYM CSAD CSF1R CSGALNACT2 CSMD2 CSMD3 CSPP1 CTAG2 CTCF CTCFL CTNND2 CTPS2 CTTNBP2 CUL2 CUL4A CUL5 CUL9 CWC22 CYB5D2 CYC1 CYP17A1 CYP2C19 CYP8B1 DAAM2 DAO DARS1 DBF4B DCAF4 DCAKD DCDC1 DCHS1 DCHS2 DCLK3 DCP1A DCP1B DDHD1 DDR1 DDR2 DDX47 DDX52 DDX53 DDX56 DEAF1 DECR1 DENND2C DENND3 DENND4B DENND6A DES DGKK DGKQ DHPS DHRS3 DHX15 DHX58 DHX9 DIAPH1 DIAPH3 DICER1 DIDO1 DIP2B DISC1 DISP1 DISP3 DKK3 DKK4 DLC1 DLG2 DLGAP2 DLX2 DLX5 DMAC2L DMBT1 DMD DMGDH DMXL1 DMXL2 DNA2 DNAAF10 DNAH10 DNAH11 DNAH12 DNAH17 DNAH2 DNAH3 DNAH5 DNAH6 DNAH7 DNAH8 DNAH9 DNAI7 DNAJA1 DNAJC11 DNAJC18 DNAJC2 DNAJC7 DNER DNM1L DNMBP DNMT3A DNTTIP1 DNTTIP2 DOCK11 DOCK4 DOCK7 DOK3 DOT1L DPY19L2 DPYD DPYSL5 DRAM2 DRC7 DROSHA DSC2 DSCAM DSEL DSP DST DTNA DUSP1 DUSP10 DUSP16 DVL3 DYNC1H1 DYNC2H1 DYNC2I1 DYNC2LI1 DYNLT2 DYRK3 DYSF DYTN E2F4 E4F1 EBF1 EBF2 ECE2 EDC4 EDEM3 EDN2 EDNRA EDNRB EEF1AKMT2 EEPD1 EFCAB5 EFHB EFHD2 EGFL8 EGLN1 EIF2A EIF2AK3 EIF3A EIF3G EIF3I EIF4A2 EIF4G1 EIF4G3 ELOVL4 ELOVL6 ELP4 EMB EML4 EML5 EML6 EMSY ENO1 ENOX2 EPB41L2 EPG5 EPHA7 EPHB1 EPHB2 EPHB4 EPHB6 EPO ERAP2 ERBB2 ERC2 ERCC2 ERCC5 ERCC6L ERGIC3 ERICH5 ERMP1 ESF1 ESS2 ETF1 ETFDH ETNPPL ETV1 EVL EVPL EVX1 EWSR1 EXOC7 EYA3 F13A1 F5 FADD FAF1 FAM131B FAM135A FAM135B FAM161A FAM167B FAM171A1 FAM171A2 FAM193A FAM209B FAM3B FAM47A FAM47C FAM78B FANCM FASN FASTKD3 FAT1 FAT2 FAT3 FAT4 FBN2 FBXL16 FBXL20 FBXL4 FBXL5 FBXO11 FBXO5 FBXO9 FCAR FCF1 FCHO2 FCRL1 FCRL2 FCRL4 FER1L5 FER1L6 FGD1 FGF23 FGF6 FGGY FGL2 FHIP1A FHIP2A FIBP FIRRM FLG FLG2 FLII FLNA FMNL2 FOXRED2 FOXS1 FPGS FPGT FPR3 FRAS1 FREM1 FREM2 FRY FSCB FSCN2 FSD2 FSTL5 FTCD FYB1 FYB2 FYTTD1 FZD7 GAB2 GABRA2 GABRA3 GABRB3 GABRQ GALNT12 GALNT13 GALNT4 GALT GAPT GARIN1B GARIN3 GAS2 GAS2L3 GATA1 GATA3 GATAD2A GBA1 GBE1 GBF1 GBP1 GCFC2 GCK GDA GDF2 GDF5 GET4 GFI1 GGA3 GGNBP2 GGPS1 GH1 GID4 GIMAP1 GIMAP4 GIT2 GJB1 GJB4 GK2 GK5 GLA GLB1L3 GLDC GLI3 GLIS2 GLRB GLYR1 GNA13 GNAO1 GNL2 GNPTAB GOLGA3 GOLGB1 GOLIM4 GPAM GPANK1 GPBP1L1 GPR142 GPR32 GPRASP2 GPRC5A GPRC6A GPS2 GRHL2 GRIA4 GRID2 GRIK1 GRIN2A GRIN3A GRIP2 GRK3 GRM6 GSDMB GSTA5 GTF2I GTF3C1 GTPBP4 GYS2 GZMB GZMH H1-3 H2AC13 H2BC5 HACE1 HADHB HAO1 HAS1 HAUS3 HCFC1 HDAC3 HDLBP HDX HEATR1 HECW2 HEG1 HEPACAM HERC1 HERC2 HES1 HEXD HEY1 HFM1 HGSNAT HHIPL2 HIF1A HIVEP2 HK3 HM13 HMCN1 HMCN2 HMG20A HMMR HMX3 HNRNPAB HNRNPLL HNRNPR HOOK2 HOOK3 HOXA2 HOXC10 HOXC5 HPD HPS4 HPSE HROB HSPA13 HSPA5 HSPA8 HSPB8 HSPD1 HTR1A HTRA1 HUWE1 HYAL2 HYOU1 ICE1 ICE2 ICOSLG ID1 IDE IDO2 IFI44L IFNA1 IFT172 IFT52 IFT56 IGF1 IGF2R IGSF10 IGSF8 IL17RC IL1RAPL2 IL20RB IL23R IL32 ILDR2 ILF3 INHBA INHBE INPP4A INPP5A INPP5F INPPL1 INSC INSRR INSYN2A INTS1 INTS5 INTS8 INVS IPO11 IPO7 IQCF1 IRAK3 IRX5 ISM2 ITGA11 ITGAE ITGB2 ITGB8 ITIH1 ITIH5 ITM2B ITM2C ITPKB IVNS1ABP IWS1 JAKMIP1 JPT1 JUN KALRN KANK2 KAT2B KAT6B KAT8 KATNB1 KBTBD2 KBTBD8 KCNA1 KCNA2 KCNAB3 KCNH7 KCNJ10 KCNJ3 KCNJ5 KCNQ1 KCNQ3 KCNT2 KCNU1 KCP KCTD16 KCTD21 KCTD3 KCTD6 KCTD9 KDM4A KDM5B KDM5C KDM6A KHDRBS3 KHSRP KIAA0319L KIAA0586 KIAA1755 KIF14 KIF16B KIF20B KIF27 KIFC2 KIR2DL1 KIR2DS2 KIRREL3 KIT KL KLHL1 KLHL13 KLHL2 KLHL33 KLHL38 KLHL7 KLHL8 KLK1 KLK11 KLK7 KLRC2 KLRG2 KMT2A KMT2C KMT2E KNDC1 KNTC1 KPNA6 KPNB1 KRAS KRT33A KRT79 KRT9 KRTAP6-3 KYAT3 L2HGDH LAIR1 LAMA1 LAMA2 LAMA3 LAMB1 LAMB4 LAMC1 LAMC2 LAMC3 LAMTOR5 LARP1 LARP4 LARP4B LARP7 LBH LCE1C LCLAT1 LCP2 LDLRAP1 LEFTY1 LENG8 LEO1 LETMD1 LGI1 LIG4 LIMS1 LIPH LMLN LMX1A LONRF2 LOXHD1 LPAR4 LPIN2 LPL LRBA LRCH2 LRIG2 LRP1 LRP1B LRP2 LRRC18 LRRC27 LRRC28 LRRC37A3 LRRC43 LRRC69 LRRC8D LRRFIP1 LRRIQ1 LRRK2 LRRN1 LRRTM1 LRRTM3 LRWD1 LSG1 LTBP3 LTK LUZP1 LVRN LY6K LY75 LYLDT1 LYN LYST LZTS2 M6PR MACC1 MACF1 MACROD2 MACROH2A2 MAGEA4 MAGEA6 MAGEB16 MAGEB4 MAGEB6 MAGEC3 MAGED2 MAGI2 MAJIN MAN1A1 MAN2B2 MAP1S MAP2K4 MAP3K1 MAP3K12 MAP3K4 MAP4 MAP4K3 MAP4K4 MAP7 MAP9 MAPK15 MAPK3 MAPKAPK3 MARCO MARF1 MASP1 MASTL MAT2A MATN2 MATN4 MBD5 MBIP MBNL2 MC4R MC5R MCF2 MCF2L MCM10 MCTP2 MDN1 ME1 MED12L MED13L MED16 MED23 MEFV MEGF10 MEIS2 MET METTL2B METTL6 MGAT5B MGME1 MIA2 MIA3 MIB1 MICU1 MICU3 MID1 MID2 MIOS MKI67 MLH3 MLLT10 MMP10 MMP20 MMRN1 MMRN2 MNDA MOCS3 MOGS MON2 MORN1 MOSPD2 MPDU1 MPDZ MPHOSPH8 MPP1 MPP2 MRE11 MRGPRX1 MROH2B MSANTD4 MSH6 MSRB3 MSTN MT-CO1 MT-CO3 MT-CYB MT-ND2 MT-ND3 MT-ND4 MT-ND5 MTAP MTMR6 MTOR MUC16 MUC17 MUC5B MUCL3 MVP MX2 MYBL1 MYBPC2 MYBPC3 MYCBP2 MYEF2 MYH1 MYH11 MYH14 MYH15 MYH2 MYH4 MYH8 MYH9 MYL2 MYLK MYO18A MYO18B MYO1E MYO1F MYO5A MYO7A MYO7B MYO9A MYT1 MYT1L N4BP2 NAA11 NAA15 NANP NAV2 NAV3 NBEAL2 NBN NBPF8 NCAN NCAPD2 NCAPD3 NCAPH2 NCBP1 NCDN NCKAP5 NCOA6 NCOR1 NDC1 NDC80 NDST2 NEB NECAB2 NECTIN1 NECTIN3 NEDD4 NEFL NEK1 NEK3 NEK7 NEURL1 NEUROD1 NEUROG2 NEUROG3 NEXN NF1 NFE2L2 NFIB NFKBIZ NHEJ1 NHLRC1 NHSL3 NIN NIPAL2 NIT1 NKAPL NLRP13 NLRP2 NLRP4 NLRP5 NME8 NMRAL1 NMT1 NNT NOC3L NOD2 NOG NOMO1 NOMO3 NOVA1 NPAS3 NPC1L1 NPFFR2 NPHP1 NPHP3 NPIPB15 NPM3 NPR2 NPY2R NR1I3 NR2E3 NR6A1 NRBP1 NRBP2 NRCAM NRDC NRIP1 NRL NRP1 NRSN1 NSD1 NSD2 NT5C3B NT5DC3 NTF3 NTNG1 NTRK3 NUCLEOLIN NUDT22 NUP210 NUP85 NUP88 NUP93 NUTM2G NWD1 NXNL2 NXPE3 NYNRIN OAT OBSCN OCA2 ODAD1 ODF2 OLFM2 OMA1 OPN5 OPTC OR10A2 OR10H4 OR13A1 OR13C8 OR13C9 OR1L4 OR1N1 OR2B6 OR2L2 OR2L8 OR2T12 OR4C15 OR4C46 OR4K17 OR4M1 OR4N4 OR51B5 OR51F2 OR51G2 OR52H1 OR52M1 OR5B2 OR5H14 OR5I1 OR8H2 OR8I2 ORC4 OS9 OSBPL11 OSBPL9 OTUD5 OTUD7B OXSM OXSR1 P2RY10 P2RY14 PABPC1 PADI6 PAGR1 PALM2AKAP2 PAN3 PANK2 PAPLN PAPPA2 PARP8 PATL1 PAX3 PAX4 PAXIP1 PBRM1 PCARE PCBP2 PCDH10 PCDH12 PCDH15 PCDH17 PCDH7 PCDHA1 PCDHA3 PCDHA5 PCDHA8 PCDHA9 PCDHB1 PCDHB16 PCDHGA2 PCDHGA7 PCDHGC3 PCK1 PCLO PCNT PCNX1 PCNX3 PCNX4 PCSK5 PDCD11 PDCD7 PDE11A PDE1B PDE3A PDE5A PDE6A PDE8B PDGFRA PDLIM5 PDZD2 PDZRN4 PEAK1 PEF1 PER2 PER3 PEX14 PEX3 PGCKA1 PGGHG PGLYRP4 PHACTR4 PHC2 PHF23 PHF5A PHF8 PHKA2 PHLDB1 PHLDB2 PHOSPHO2 PHRF1 PIAS4 PICK1 PID1 PIK3C2G PIK3CA PIK3CG PIK3R1 PIKFYVE PIP4K2B PIWIL1 PKDREJ PLA1A PLB1 PLCB2 PLCB4 PLCXD3 PLCZ1 PLD4 PLD5 PLEC PLEKHA6 PLEKHG2 PLEKHG4 PLEKHG4B PLEKHM1 PLEKHS1 PLK2 PLK4 PLOD3 PLPP1 PLXNA2 PLXNA3 PLXNA4 PNISR PNLIPRP1 PNLIPRP2 POF1B POGLUT2 POLD1 POLE POLR2H POLR2I POLR3E POLR3K POM121L2 POPDC2 POTEA POU2AF2 POU2F3 POU5F1 PPAN-P2RY11 PPARGC1A PPIB PPIG PPIL1 PPP1R12A PPP1R12B PPP1R17 PPP3CB PPP4R3B PRAMEF18 PRB1 PRCP PRDM1 PRDM15 PRDM9 PREX1 PRICKLE1 PRICKLE2 PRKACG PRKCB PRKCE PRKCQ PRKCSH PRKD1 PRKD3 PRKG1 PRKRIP1 PRLR PRMT6 PROKR2 PROM1 PROS1 PRR14L PRR15L PRR32 PRRC2C PRRG2 PRSS1 PRSS23 PRSS27 PRTG PRUNE2 PRX PSD PSIP1 PSMA6 PSMB8 PSMD1 PSTPIP1 PTCD1 PTGIS PTK7 PTPN11 PTPN13 PTPN14 PTPN22 PTPN4 PTPRC PTPRD PTPRF PTPRN2 PTPRS PTPRU PUF60 PVRIG PXDNL PYGB QRFPR R3HDM2 RAB10 RAB11FIP1 RAB40B RABEP1 RABGAP1 RAD50 RAD51C RAG1 RALGAPB RAMAC RANBP1 RANBP17 RANBP2 RAPGEF1 RAPGEF6 RASAL2 RASSF6 RB1 RB1CC1 RBBP7 RBFOX1 RBL1 RBL2 RBM14 RBM15 RBM27 RBM39 RBP3 RC3H2 RCC1L REL RELN RELT REN RESF1 REST RFC4 RFC5 RFX4 RGL2 RGN RGS1 RGS14 RGS7BP RHBDL3 RICTOR RIF1 RIMBP2 RIMS1 RIPK1 RNASEH2A RNF103 RNF125 RNF38 RNLS RNMT RNPS1 ROBO3 ROBO4 ROCK1 ROCK2 RP1L1 RPA1 RPGR RPP30 RPRD1A RPS5 RPS6KB1 RPTN RREB1 RRP36 RUFY3 RUNX1 RUVBL2 RXFP3 RXRG RYR1 RYR2 RYR3 S100PBP SAC3D1 SACK1C SACK1D SAFB SAMD1 SAMD14 SAMD9 SCAF1 SCARA3 SCARA5 SCARF2 SCFD1 SCG3 SCHIP1 SCN10A SCN11A SCN1A SCN5A SCN7A SCRIB SCRN2 SCUBE3 SDCBP SDHAF4 SDK2 SEC14L5 SEC24A SEC31A SEC31B SEC61A2 SEMA3E SEMA4B SEMA5A SEMA7A SEMG1 SENP7 SERINC3 SERPINB10 SETD1A SETD5 SETDB2 SETX SEZ6L SF3B1 SFI1 SFMBT2 SFPQ SFTPD SFXN4 SGCG SGK3 SGO1 SGO2 SGPP2 SGSM3 SH2D2A SH3GLB1 SHANK2 SHROOM2 SHROOM3 SIAE SIDT1 SIDT2 SIGLEC10 SIGLEC11 SIGLEC12 SIN3A SIN3B SIPA1L3 SKA3 SLC10A6 SLC12A1 SLC12A8 SLC15A1 SLC15A2 SLC16A5 SLC1A1 SLC1A3 SLC1A4 SLC20A2 SLC22A10 SLC22A12 SLC23A2 SLC24A4 SLC25A14 SLC25A46 SLC29A1 SLC2A14 SLC35B1 SLC38A6 SLC39A5 SLC41A2 SLC43A2 SLC43A3 SLC44A2 SLC47A2 SLC4A10 SLC4A1AP SLC4A8 SLC5A5 SLC61A1 SLC67A2 SLC6A15 SLC6A2 SLC9A9 SLCO2A1 SLFN5 SLIT1 SLIT3 SLITRK1 SLITRK2 SLITRK3 SLK SLPI SLTM SLX4 SMAD4 SMAP1 SMARCA1 SMARCA2 SMARCA4 SMARCC1 SMC1B SMC3 SMC4 SMCHD1 SMG1 SMG6 SMOC1 SMYD2 SNCAIP SND1 SNED1 SNRNP27 SNX25 SNX29 SNX33 SORBS1 SORBS2 SOS1 SOX10 SOX8 SOX9 SP110 SP140 SP140L SP2 SPARCL1 SPART SPATA13 SPATA17 SPATA18 SPATA22 SPATA25 SPATA31E1 SPATS1 SPEN SPG11 SPIB SPICE1 SPINT1 SPN SPRED1 SPRTN SPRY3 SPTA1 SPTB SPTBN1 SPTBN5 SRCAP SRD5A1 SRPK2 SRPX SRR SRRM2 SRSF11 SRSF7 SSH2 SSH3 SSR1 ST18 STAG1 STAG2 STARD3 STARD9 STAT3 STAT4 STC1 STK11IP STK26 STMN2 STRC STX11 STX1B STXBP5L STYXL1 SUCO SULF1 SULF2 SULT1B1 SUPT16H SUPT7L SUPV3L1 SV2B SV2C SVEP1 SYDE2 SYN2 SYNE1 SYNE2 SYT11 SYT16 SYT2 SYT7 SYTL2 SYTL3 SZT2 TAAR1 TAB2 TACC2 TAF1 TAF11 TAF1B TAF1L TAF3 TAFA4 TAL1 TANC2 TAOK1 TAOK3 TAS2R14 TAS2R41 TASOR TAT TBC1D1 TBC1D23 TBC1D25 TBC1D32 TBCA TBCK TBK1 TBX21 TBX3 TCEAL4 TCEANC TCERG1 TCF3 TCF4 TCP11L1 TDRD6 TECPR2 TECRL TECTA TEKT3 TENM1 TENM2 TENM4 TENT4B TERB2 TERT TEX11 TEX14 TFDP3 TG TGFA TGIF2LX TGM4 TGM6 THAP12 THBS1 THEM5 THOC2 THSD7B THUMPD3 TIGD2 TIMP3 TIPIN TJP1 TLCD1 TLN1 TLN2 TLR3 TLR8 TM4SF18 TM9SF1 TM9SF3 TMCC2 TMCO5A TMED7 TMEM132B TMEM135 TMEM26 TMEM260 TMEM38B TMEM44 TMEM67 TMEM71 TMEM74 TMEM87B TMIGD1 TMPRSS4 TMTC1 TNC TNMD TNRC6B TNS2 TOLLIP TOP1MT TOX4 TP53 TP63 TPM3 TPPP TRAPPC9 TRERF1 TRIM13 TRIM41 TRIM51 TRIM69 TRIM71 TRIO TRIP11 TRIP12 TRMT13 TRPC3 TRPC4 TRPM7 TRPS1 TRPV5 TSC22D1 TSLIG2 TSPAN4 TSPOAP1 TSPYL1 TTBK2 TTC12 TTC3 TTC31 TTI2 TTL TTLL11 TTLL5 TTLL7 TTN TUBGCP3 TULP4 TUSC3 TXNDC5 TXNRD1 TXNRD3 TYRP1 U2SURP UBAC2 UBE2M UBE4A UBE4B UBQLN4 UBR4 UFL1 UGT2B28 ULK3 ULK4 UNC13A UNC13B UNC5D UPF1 UPF2 UQCRFS1 URB2 URGCP USH1C USP24 USP26 USP28 USP32 USP49 USP9X UTP20 VAV3 VEGFD VGLL3 VOPP1 VPS13A VPS13D VPS18 VPS36 VPS4A WAC WASHC5 WBP11 WDCP WDR33 WDR48 WDR59 WDR64 WDR70 WDR72 WFIKKN2 WIF1 WNT2B WNT5A WT1 XIRP2 XPC XPO1 XRCC6 XRN1 XRRA1 YAP1 YBX3 YEATS2 YY2 ZC2HC1B ZCCHC4 ZCRB1 ZDBF2 ZDHHC11B ZDHHC21 ZDHHC23 ZFHX4 ZFP42 ZFP90 ZGRF1 ZIM3 ZKSCAN1 ZMAT5 ZMYM1 ZMYM6 ZMYND11 ZNF134 ZNF14 ZNF140 ZNF146 ZNF17 ZNF174 ZNF18 ZNF182 ZNF184 ZNF185 ZNF195 ZNF223 ZNF251 ZNF260 ZNF280C ZNF292 ZNF318 ZNF33A ZNF350 ZNF365 ZNF431 ZNF462 ZNF490 ZNF500 ZNF506 ZNF518A ZNF521 ZNF536 ZNF541 ZNF551 ZNF558 ZNF572 ZNF573 ZNF582 ZNF583 ZNF609 ZNF615 ZNF629 ZNF630 ZNF638 ZNF644 ZNF648 ZNF678 ZNF699 ZNF705A ZNF710 ZNF711 ZNF713 ZNF765 ZNF774 ZNF780B ZNF783 ZNF785 ZNF8 ZNF80 ZNF804A ZNF81 ZNF83 ZNF835 ZNF93 ZPBP2 ZSCAN2 ZSCAN29 ZSWIM3 ZYG11A ZYG11B

Column: pone.0067980.s004.xls-breast_cancer_with_classes_368-Hugo_Symbol; pone.0067980.s004.xls-breast_cancer_with_classes_368-gene_name
Caption: file and the dGene output file from this analysis are provided (Tables S2 and **S3**)  (XLS)  Click here for additional data file
Genes (253): ADAM2 ADAM21 ADAM9 ADAMTS13 ADAMTS20 ADAMTS9 ADGRD1 ADGRF4 ADGRG1 ADGRG2 ADGRG4 ADGRG6 AGBL1 AGBL5 AGT AGTR2 AKT1 AKT2 ALPK2 ALPK3 AR ATR BAP1 BIRC6 BMP2K BRAF BRCC3 BRD2 C3 CAMK2A CAPN11 CAPN6 CAPN7 CASK CASP1 CASP2 CASP7 CASR CDC25B CDC7 CDK3 CELSR3 CHRM2 CHRM3 COL28A1 COL6A3 COL7A1 COPS5 COQ8B CPA4 CPA5 CPAMD8 CPD CPVL CSF1R DCLK3 DDR1 DDR2 DUSP1 DUSP10 DUSP16 DYRK3 ECE2 EDNRA EDNRB EIF2AK3 EPHA7 EPHB1 EPHB2 EPHB4 EPHB6 ERAP2 ERBB2 ERMP1 FPR3 FZD7 GPR142 GPR32 GPRC5A GPRC6A GRK3 GRM6 GZMB GZMH HM13 HSPA5 HSPB8 HTR1A HTRA1 IDE INSRR IRAK3 ITIH1 ITIH5 KALRN KIT KLK1 KLK11 KLK7 LMLN LPAR4 LRRK2 LTK LYN MAP2K4 MAP3K1 MAP3K12 MAP3K4 MAP4K3 MAP4K4 MAPK15 MAPK3 MAPKAPK3 MASP1 MASTL MC4R MC5R MET MMP10 MMP20 MRGPRX1 MTMR6 MYLK NEK1 NEK3 NEK7 NPFFR2 NPY2R NR1I3 NR2E3 NR6A1 NRBP1 NRBP2 NRDC NTRK3 OBSCN OMA1 OPN5 OR10A2 OR10H4 OR13A1 OR13C8 OR13C9 OR1L4 OR1N1 OR2B6 OR2L2 OR2L8 OR2T12 OR4C15 OR4C46 OR4K17 OR4M1 OR4N4 OR51B5 OR51F2 OR51G2 OR52H1 OR52M1 OR5B2 OR5H14 OR5I1 OR8H2 OR8I2 OTUD5 OTUD7B OXSR1 P2RY10 P2RY14 PAPLN PAPPA2 PCSK5 PDGFRA PIK3C2G PIK3CA PIK3CG PIK3R1 PLK2 PLK4 PRCP PRKACG PRKCB PRKCE PRKCQ PRKD1 PRKD3 PRKG1 PROKR2 PRSS1 PRSS23 PRSS27 PSMA6 PSMB8 PTK7 PTPN11 PTPN13 PTPN14 PTPN22 PTPN4 PTPRC PTPRD PTPRF PTPRN2 PTPRS PTPRU QRFPR RELN REN RHBDL3 RIPK1 ROCK1 ROCK2 RPS6KB1 RXFP3 RXRG SCRN2 SENP7 SERPINB10 SGK3 SLK SLPI SMG1 SPINT1 SRPK2 SSH2 SSH3 STK26 STYXL1 TAAR1 TAF1 TAF1L TAOK1 TAOK3 TAS2R14 TAS2R41 TBK1 TEX14 TIMP3 TMPRSS4 TNS2 TRIO TRPM7 TTBK2 TTN ULK3 ULK4 USP24 USP26 USP28 USP32 USP49 USP9X WFIKKN2
